Paper: PMC7100821
Gene lists read by software from the paper's tables and supplementary files (Rummagene). Names were converted to human gene symbols, whatever the organism studied; row order is not kept.

Column: 41385_2008_Article_BFmi20085.nxml--Unnamed_0
Caption: between tissues with the gastrointestinal tract showing the highest and most diverse expression (see **Table 1**)  Tissue distribution of mucins PowerPoint slideSecreted gel formingMUC2MUC5ACMUC5BMUC6MUC19Secreted non-gel forming (monomeric)MUC7Cell surfaceMUC1MUC3A/BMUC4MUC12MUC13MUC15MUC16MUC17MUC20
Genes (14): MUC2, MUC16, MUC6, MUC12, MUC1, MUC15, MUC20, MUC5AC, MUC17, MUC19, MUC7, MUC5B, MUC13, MUC4
